Gene lists read by software from the paper's tables and supplementary files (Rummagene). Names were converted to human gene symbols, whatever the organism studied; row order is not kept.

Genes (23): ESR1, WDR46, CC2D2A, WDCP, AGBL2, FOXP2, SBF2, ZBTB6, C2, ITPR3, CNNM2, WBP1L, VRK2, STRBP, PDE4B, CAMKMT, ZNF800, TRPS1, MBD5, STAT1, SND1, MACF1, CELF1
Column: 12920_2023_Article_1591.pdf-4-Gene_Symbol

Genes (57): POLR3H, DCC, RBFOX1, BAIAP2, MBD5, SOX6, MEI1, PLCL2, BBX, AGBL2, STAG1, CRELD1, SYT13, PCLO, LINGO1, C2, FBXL17, NCAM1, DLGAP2, CENPK, PAFAH1B1, ELAVL2, ZCCHC14, RABGAP1L, TAOK3, SIM1, RPS6KL1, NSF, MEF2C, VRK2, MAD1L1, TRPS1, SNCA, CTU2, CELF1, BAG6, MAPT, MSRA, CELF2, TOX3, SBF2, CSNK1G1, TCF4, NCOA5, PAX6, BMAL1, UBE3B, GRM3, VPS41, RSRC1, MUC22, ASCC3, ASXL3, GRM8, DRD2, SGCZ, SPRING1
Column: 12920_2023_1591_MOESM1_ESM.xlsx-ST1-Unnamed_6
Caption: Additional file 1: Supplementary Table 1. Conditional FDR value of 126 SNPs for neurotcism given the BW. Supplementary Table 2. Conditional FDR value of 148 SNPs for BW given the neuroticism. Supplementary Table 3. Results of the Validation Study: Conditional FDR value of 317 SNPs for neurotcism given the BW. Supplementary Table 4. Results of the Validation Study: Conditional FDR value of 70 SNPs for BW given the neuroticism. Supplementary Table 5. Results of the Validation Study: Conjunction cFDR value of 21 common SNPs in BW and neurotcism

Genes (64): RB1, SND1, DUS2, SKP2, PSMD2, TULP4, GPR139, ADGRG6, PDE10A, ATXN2, CHD8, ZNF212, LCORL, PEPD, SLC6A2, SLC45A4, WDCP, PPA2, FAM184B, CALCR, PIK3R1, TOP1, GPR20, HMGA2, ZBTB6, ITPR2, CAMK2B, FKBP5, C20orf203, GOSR1, L3MBTL3, LIMS1, DVL2, RIPPLY3, PTPN11, ADCY5, MAPK14, STRBP, SBF2, ADAM17, IGF1R, CDKAL1, RPS9, PLCE1, ENPP2, STAT1, LHFPL2, PML, ZNF512B, NRIP1, EIF4G1, ZBTB46, SMC1B, FBLN7, ASAP2, ESR1, SMARCA4, KCNQ1, FURIN, CABLES1, COMMD7, GDF5, NOTCH1, DNAJC5
Column: 12920_2023_1591_MOESM1_ESM.xlsx-ST2-Unnamed_6

Genes (44): EPAS1, L3MBTL3, IGF2BP3, PHF19, CLDN7, ITPR2, ACTL9, HHIP, CPA3, RB1, IGF1R, ATAD2B, FCGR2B, SREBF2, MTNR1B, ABCC9, GNA12, GPR139, HMGA1, KREMEN1, TRIB1, PLEKHA1, JAG1, EBF1, TBX20, FES, INS-IGF2, ZBTB7B, MAFB, PTCH1, DTL, SLC45A4, APOLD1, C20orf203, LPAR1, IGF1, PLAC1, NT5C2, PEPD, STRBP, MLXIPL, NRIP1, ESR1, PTH1R
Column: 12920_2023_1591_MOESM2_ESM.xlsx-article1-Supplementary_provided_in_Article_1
Caption: Additional file 2

Genes (137): PTPDC1, PTPN14, IGFBP3, FEZ2, PABPC4L, G6PC2, AGTR2, ANK1, ZFHX4, IGF1, MAFB, NLRP11, PHF19, WNT3A, TP53, SPRED1, SLC38A1, RORA, ACTBL2, YAP1, CYP3A7-CYP3A51P, CSK, KCNJ2, LSM3, KCNAB1, CDKAL1, RREB1, PLCE1, MTHFR, KLHL24, SLC25A37, KLHL29, ESR1, ADM, NRIP1, TRIB1, PLCG1, GRB10, NR2F2, DTL, ADRB1, PTPRJ, PLAC1, ZFPM2, JADE2, GPR20, CDK6, JAG1, TCF7L2, HMGA1, TET2, PTH1R, INS-IGF2, EPAS1, ATAD5, NMBR, INSR, SLC38A4, CNNM3, PIK3R1, IGF1R, LMO1, SOS2, TNS3, CCND1, PSG7, BCAR1, ITPR2, ARHGAP21, CREB3L1, ASPSCR1, ZBTB38, PAPPA, PLEKHA1, CCND2, CENPW, HLA-C, ENPP2, WSB1, NOS3, ACVR1C, UMODL1, HMGA2, PJA1, NLRP13, PELO, DUSP1, PPT2, MCPH1, ADGRG6, CABLES1, ZNF628, TNFSF12-TNFSF13, APOLD1, IGF2BP3, SLC6A2, MLXIPL, MTNR1B, COL27A1, ITM2A, IL6, MYADML2, ZBTB46, SH2B3, LPAR1, PLAG1, HAAO, SLC45A4, KREMEN1, STAT1, PDE10A, MLN, ADCY5, GCK, XRN1, ACTL9, GCLC, GPSM1, TBX15, WT1, INO80, DAB2, KCNJ16, COMMD7, ADAM17, SND1, EBF1, CRTC3, UHRF1, CEBPA, KCNQ1, CAPRIN2, FUT2, ZFP36L2, PAPPA2, CHMP4B, L3MBTL3
Column: 12920_2023_1591_MOESM2_ESM.xlsx-article2-Unnamed_4
Caption: Additional file 2

Paper: PMC10349512
